Paper: PMC7483479
Gene lists read by software from the paper's tables and supplementary files (Rummagene). Names were converted to human gene symbols, whatever the organism studied; row order is not kept.

Column: fonc-10-01468.nxml--Node-1
Caption: of hub genes with the highest combined scores were collected from the PPI network (**Table 2**)  Top 10 pairs of hub genes from the PPI networkSNRPD3FBLSNRPGRRP9SNRNP40SNRPCPSMA5
Genes (8): NOP14 PDCD11 PSMD14 RRP9 SNRPB SNRPC SNRPG TXNL4A

Column: fonc-10-01468.nxml--Node-2
Caption: of hub genes with the highest combined scores were collected from the PPI network (**Table 2**)  Top 10 pairs of hub genes from the PPI networkSNRPD3FBLSNRPGRRP9SNRNP40SNRPCPSMA5
Genes (7): FBL PSMA5 RRP9 SNRNP40 SNRPC SNRPD3 SNRPG
